Source: Rummagene, which extracts columns of genes from supplementary tables. Genes are given as human symbols even where the study used another organism, and not in the table's order.

Genes (720): ABCA2, ABCA6, ABCB1, ABHD1, ABHD16B, ABHD2, ABHD5, ACKR1, ACKR3, ACOT11, ACP3, ACP5, ACSF2, ACSL1, ACSS2, ADA2, ADAM28, ADAMTS14, ADCY7, ADM5, ADO, AGL, AIF1, AIM2, AK1, AKAP10, AKAP8, AKAP8L, AKNA, ALPK3, ALS2CL, AMBRA1, AMIGO3, ANGPTL6, ANKMY1, ANKRD28, ANKRD39, ANLN, AOAH, AP1G1, AP2A1, APMAP, APOBEC4, APP, AQP5, AREG, ARFGEF2, ARHGAP24, ARHGAP25, ARHGAP27, ARHGEF18, ARL5C, ARMCX4, ARPP19, ARRDC2, ARRDC5, ARSB, ASGR1, ASXL1, ATG16L2, ATL1, ATN1, ATP11C, ATP6AP1, ATP6V1E2, ATRAID, ATXN7L1, AURKB, AVIL, AVPI1, B3GNT7, B9D2, BACH1, BCAT1, BCL6, BGLAP, BLOC1S2, BLTP2, BMAL2, BMF, BMI1, BORCS6, BRD4, BTBD10, BUD13, C11orf91, C16orf89, C19orf84, C1QTNF7, C4BPA, C7orf25, CABP1, CALN1, CAPN5, CASP6, CAT, CATSPERQ, CBL, CCDC159, CCDC170, CCDC181, CCDC182, CCER2, CCL1, CCR1, CCR5, CCRL2, CCT6A, CD163, CD1D, CD244, CD2BP2, CD300LB, CD34, CD58, CD59, CD63, CD68, CD82, CDC42EP3, CDC42EP4, CDH24, CDH5, CDKN1C, CEACAM3, CEACAM6, CEBPE, CECR2, CELA2A, CENPM, CENPP, CERS6, CFD, CHAD, CHMP4B, CIMIP4, CLCF1, CLCN1, CLDN15, CLDN19, CLEC5A, CLMB, CLNK, CLU, CMC1, CNDP2, CNTLN, COL20A1, COMMD3, COP1, CPD, CPQ, CPSF1, CPSF4L, CPT1C, CREB5, CRHBP, CRNKL1, CRTAP, CSF1R, CSF2RB, CSNK1E, CTF1, CTSZ, CUL3, CYP27B1, CYP7B1, DAP, DAPP1, DCAF8, DCSTAMP, DCT, DEK, DENND1B, DENND4C, DEPDC5, DGAT2L6, DGKZ, DHRS2, DHRS4, DIO1, DMTN, DNAH17, DNAH3, DNAJA4, DOC2B, DPP3, DRAM1, DRC8, DUSP22, EBPL, ECM2, ECRG4, EGFL7, EHD1, EHD3, EIF4E2, EIF4G1, EIF5A2, ELMO3, ENPP3, ENTHD1, ENTPD1, ENTREP3, EPDR1, EPM2A, EPPK1, ERCC1, ERCC3, ERI3, ESPNL, ESYT1, ETS2, EVPL, EXOC7, EYA1, FADS2, FAM168A, FAM184A, FAM186B, FAM216B, FBP1, FBXO11, FBXO22, FCER2, FCGRT, FCRL2, FERMT3, FES, FGFR4, FGR, FHL1, FJX1, FLOT2, FLT3, FMO1, FN3K, FOXP1, FRAT1, FSCN1, FUT7, FXYD2, GABBR1, GALNT1, GAPDHS, GBA1, GBE1, GCH1, GCN1, GCNT2, GDPD3, GGCT, GJB1, GMPR, GNAI2, GNAL, GOT2, GP5, GP9, GPR62, GPR68, GPR84, GPSM3, GPX4, GSAP, GSDMD, GSG1, GSN, GSTP1, GTF3C6, H2AC14, HBG1, HCAR2, HDAC7, HEPACAM2, HGF, HGSNAT, HHEX, HIBADH, HK2, HMGN2, HOXB2, HP, HPR, HPSE, HRH1, HS6ST1, HSD11B1, HSPBP1, HTR3A, HUS1, ID3, IER2, IFFO1, IFNL4, IKZF4, IL16, IL1R1, IL1RN, IL21R, IL27, IL2RA, IL31RA, IMPA2, INF2, INPP5K, IPCEF1, IPO9, IQCE, IQCF3, IQGAP2, ITGAE, ITGAX, ITIH1, JAML, KATNAL1, KCNE4, KCTD11, KDM4B, KHK, KIAA0040, KIAA0586, KIAA0930, KIAA1549, KIF13A, KIF26B, KLHL5, KLRG1, KRTAP10-1, KRTAP5-9, KRTAP9-6, LAG3, LAMB3, LBR, LIMK1, LIPN, LMNTD1, LMO4, LOC728392, LPAR6, LRP2BP, LRRC57, LRRC61, LRRC75A, LRRC8D, LTC4S, MADD, MAFG, MAP3K7CL, MAPDA, MARCHF7, MARCO, MAST4, MBNL1, MBNL3, MBOAT4, MDC1, MDK, MED21, MEF2C, MEST, METTL24, MFAP4, MGP, MIA2, MICALL2, MIF4GD, MIS18BP1, MKI67, MLEC, MLLT11, MLPH, MORC3, MOV10, MPEG1, MPO, MPPE1, MPZL1, MRPL55, MRPL57, MRPS21, MS4A14, MSH5, MTCL2, MTO1, MTX1, MVB12A, MYL9, MYLK2, NADK, NAPRT, NCK1, NDRG1, NDUFA12, NDUFAF6, NECTIN4, NEDD4, NEK6, NEK9, NFASC, NFE2, NFIC, NGLY1, NKAPL, NKIRAS2, NLRP12, NLRP3, NME4, NNT, NOD2, NOL3, NOP14, NPEPL1, NPPA, NPR2, NR1H3, NR1H4, NRIP2, NRROS, NT5C2, NTMT1, NUDT3, NYNRIN, OGFRL1, OR2B2, OR6P1, OR7G3, ORM1, OXR1, OXT, P2RY6, PACRGL, PACSIN2, PADI2, PAK6, PALM, PAQR8, PAXBP1, PBK, PCBP4, PCK2, PDE4A, PDS5A, PER1, PGBD1, PGLYRP4, PGM1, PHKG2, PHLPP1, PHTF1, PICALM, PIK3R6, PILRA, PINK1, PITPNA, PKIG, PKN3, PLA1A, PLAC8, PLCB2, PLCL2, PLEKHF1, PLP2, PLTP, PLXNB1, PMAIP1, PNKD, POGLUT1, POLE4, POT1, PPAN, PPCDC, PPFIA4, PPM1M, PPP1R1B, PREX1, PRKAR1B, PRNP, PRTN3, PSAP, PSMG1, PTGDR, PTGIR, PTMA, PTPRD, PXN, QPRT, QSER1, QTMAN, RAB11FIP1, RAB11FIP3, RAB27A, RAB5B, RAC2, RACK1, RALB, RALBP1, RALGAPA2, RAPGEF1, RASGRP2, RASL10A, RASSF2, RASSF9, RBKS, RBM47, RBMS2, RBMXL3, RCCD1, REPIN1, REV1, RFESD, RHBDL1, RHEB, RHNO1, RHOBTB2, RIN2, RIPOR2, RNASE7, RNF220, RNF40, RNPS1, ROBO4, ROGDI, RORC, RPN1, RPS6KA5, RRM2, RSAD2, RTN3, RUNX1, RUSC1, RXRA, S100A12, S100A13, S100A9, S1PR3, SALL2, SAMD13, SAMSN1, SAV1, SBNO2, SCIMP, SCNN1A, SCOC, SCRN1, SEMA4A, SEPTIN9, SERINC2, SERINC5, SERPINA1, SERPINB1, SERPINB8, SERPINF1, SESTD1, SET, SGK1, SGK3, SH2D7, SH3BGRL3, SH3BP2, SH3PXD2A, SHC1, SHF, SHISA4, SHISA5, SIAE, SIGLEC7, SIGLEC8, SIGLEC9, SIL1, SIPA1L1, SIRPB2, SLAMF7, SLC13A3, SLC16A3, SLC19A1, SLC1A5, SLC23A1, SLC23A3, SLC25A18, SLC28A3, SLC2A14, SLC2A5, SLC2A9, SLC38A11, SLC39A1, SLC39A13, SLC39A8, SLC43A3, SLC44A4, SLC67A1, SLC8A1, SLC9B2, SLCO5A1, SLFN12L, SLFN13, SLPI, SMARCA2, SMARCA4, SMG6, SMIM10, SMIM11, SMIM20, SMIM24, SMIM3, SNRNP48, SNX10, SOD3, SORT1, SP1, SPAG4, SPATS1, SPN, SREBF1, SREK1, SRPX2, SRSF4, SRXN1, SSC5D, SSH3, ST3GAL6, STAMBPL1, STARD9, STAT5A, STK24, STMN1, STOM, STX5, SULT1C2, SUPT16H, SYK, SYNE1, SYNE4, SYNGR1, SYNJ1, TAMALIN, TAS2R19, TBC1D1, TBC1D31, TBX10, TCEA1, TCF19, TEC, TERB1, TFPI2, THUMPD2, TICAM2, TIMM10, TIMP2, TLR6, TM7SF2, TMCO1, TMEM150B, TMEM220, TMEM33, TMEM86A, TNFAIP1, TNFAIP6, TNFSF13B, TP53INP2, TP63, TPCN2, TPM3, TRA2B, TREM1, TREM2, TREX1, TREX2, TRIM13, TRIM16, TRIM24, TRIM47, TRIP12, TSFM, TSG101, TSGA13, TSKU, TSPAN4, TTC31, TTC36, TUBA1B, TUBA4B, TXNRD2, TYROBP, UBA1, UBASH3B, UBE2L3, UCK2, UNC13D, UPF2, UPP1, VARS2, VOPP1, VPS18, VPS37C, VPS39, VWA1, WHAMM, YPEL3, ZBTB20, ZBTB35, ZBTB38, ZBTB47, ZC3H7A, ZC3HAV1L, ZCCHC9, ZFAND2A, ZMIZ2, ZNF124, ZNF185, ZNF212, ZNF22, ZNF276, ZNF384, ZNF385A, ZNF438, ZNF512, ZNF692, ZSCAN18, ZYX
Column: 41375_2025_2519_MOESM3_ESM.xlsx-Hypermethylated_acquired_P4-GeneName

Paper: PMC11976269 (part 3 of 3)
